Paper: PMC12491363
Source: Rummagene, which extracts columns of genes from supplementary tables. Genes are given as human symbols even where the study used another organism, and not in the table's order.

Column: 415_2025_13404_MOESM1_ESM.docx-0-Gene
Genes (8): ATP13A2, GBA1, LRRK2, PINK1, PRKN, SMPD1, SYNJ1, VPS13C
